Gene lists read by software from the paper's tables and supplementary files (Rummagene). Names were converted to human gene symbols, whatever the organism studied; row order is not kept.

Genes (28): CASK CCR2 POLR1D MIP KNG1 GLA MSTN ZBTB41 CASP8 NFKBIA ABHD5 MUC13 ZNF224 NEXN ZNF644 GJB3 RANBP2 PPARGC1B MEFV ZNF750 SERPINF1 SLC6A4 COL10A1 TRIM37 LPA TBL1XR1 TRPM4 STEAP3
Column: v1.xml-TABLE_1-Gene

Genes (11): NEXN ABHD5 MUC13 SLC6A4 ZNF224 TRIM37 KNG1 TBL1XR1 LPA MIP ZNF644
Column: v1.xml-TABLE_2-Gene

Paper: PMC13702042
